Paper: PMC9371730
Source: Rummagene, which extracts columns of genes from supplementary tables. Genes are given as human symbols even where the study used another organism, and not in the table's order.

Column: pnas.2119850119.sd03.xlsx-TF_motifs_in_Eh1-Unnamed_2
Genes (76): ARID3A, ARID5A, ARNT, ATOH1, BARHL2, CDX2, CEBPA, CRX, DPRX, E2F6, EBF1, EGR1, EN1, ESRRB, GABPA, GATA1, GATA3, GCM1, HIC2, HMBOX1, HNF1A, HNF4A, IKZF1, KLF4, LHX3, LIN54, MAFB, MEIS1, MSX1, MYB, MZF1, NFATC2, NFE2L1, NFIC, NFIL3, NFYA, NHLH1, NR1H4, NR1I3, NR2E1, NR2F1, ONECUT1, OSR1, OVOL1, PAX5, PAX7, PLAGL2, PRDM1, PRDM4, RBPJ, RFX1, RUNX1, SIX1, SOX10, SOX9, SP1, SPZ1, SRY, TBP, TBXT, TEAD1, TFAP2A, TFAP2C, WT1, YY1, ZBTB12, ZBTB14, ZBTB26, ZBTB6, ZFP57, ZFX, ZKSCAN5, ZNF317, ZNF341, ZNF449, ZNF652

Column: pnas.2119850119.sd03.xlsx-TF_motifs_in_Eh1-Unnamed_3
Genes (56): ARID3B, BARHL1, BHLHA15, CEBPB, CREB3L2, CUX1, E2F7, EBF2, EGR2, ELK4, GATA2, GCM2, GSC, HIC1, HLF, HNF1B, HNF4G, HOXA13, KLF1, KLF17, MAFF, MAX, MEIS2, MSC, MSX2, NFAT5, NFE2L2, NFIA, NFYB, NHLH2, NR5A2, ONECUT2, OSR2, OVOL2, PAX4, PLAGL1, POU2F2, RELB, RFX5, RORA, RORB, RUNX2, SCRT1, SIX2, SOX17, SOX3, SOX5, SPIC, STAT2, TBX2, TEAD3, YY2, ZEB1, ZNF263, ZNF281, ZNF75D

Column: pnas.2119850119.sd03.xlsx-TF_motifs_in_Eh1-Unnamed_4
Genes (43): ATF4, CDX1, CUX2, DBP, E2F8, EBF3, EGR3, ESRRA, GATA4, GATA5, HES2, ISL1, KLF5, LHX2, MAFG, MAFK, MEIS3, MSANTD3, MYF6, MYOD1, NEUROG1, NFATC1, NFIX, NFYC, NR4A2, ONECUT3, PITX1, POU2F3, POU4F2, PRRX2, RFX2, RORC, RUNX3, SCRT2, SOX2, SOX6, SP2, SPI1, TBX20, TEAD4, TFAP2B, ZFP42, ZIC2

Column: pnas.2119850119.sd03.xlsx-TF_motifs_in_Eh1-Unnamed_5
Genes (32): CEBPD, EGR4, ESRRG, GATA6, HMX1, HOXA10, KLF13, LMX1A, MLXIP, MYOG, NFATC3, NOBOX, NR2C1, NRL, OTX1, PAX3, PKNOX2, POU1F1, POU4F1, RFX3, SOX4, SOX8, SPIB, TBX21, TEAD2, TFAP2E, TFAP4, TFDP1, TWIST2, USF1, VENTX, ZNF740

Column: pnas.2119850119.sd03.xlsx-TF_motifs_in_Eh1-Unnamed_6
Genes (23): BARX1, CEBPE, ELF5, EOMES, HEY2, HMX2, HOXB13, KLF15, LMX1B, MYCN, NEUROD2, NFATC4, NR2F2, OTX2, PDX1, POU2F1, POU4F3, RFX4, SOX13, SP4, TCF12, TGIF1, ZBTB18

Column: pnas.2119850119.sd03.xlsx-TF_motifs_in_Eh1-Unnamed_7
Genes (22): ALX4, BSX, CEBPG, ELF1, HES5, HMX3, HOXA5, HOXD13, KLF14, MAF, MAZ, MGA, MYC, NEUROG2, NR4A1, PITX3, POU3F1, RFX7, SOX15, TCF21, TCF3, TGIF2

Column: pnas.2119850119.sd03.xlsx-TF_motifs_in_Eh1-Unnamed_8
Genes (20): ALX1, BHLHE40, DLX3, EHF, EMX1, HES7, HOXD9, ISL2, KLF16, MAFA, NEUROD1, NR5A1, OLIG2, POU3F2, RHOXF1, SNAI2, TBR1, TEF, TGIF2LX, VEZF1

Column: pnas.2119850119.sd03.xlsx-TF_motifs_in_Eh1-Unnamed_9
Genes (18): ARX, ASCL2, BACH1, BHLHE23, CDX4, DLX4, DMBX1, ELF3, HEY1, KLF12, LBX1, NR6A1, POU3F3, TBX15, TGIF2LY, TWIST1, USF2, ZNF148

Column: pnas.2119850119.sd03.xlsx-TF_motifs_in_Eh1-Unnamed_10
Genes (12): ARGFX, BHLHE22, BMAL1, DLX6, ETV6, FIGLA, GSC2, HES1, POU3F4, POU6F1, SP3, TBX19

Column: pnas.2119850119.sd03.xlsx-TF_motifs_in_Eh1-Unnamed_11
Genes (12): DLX2, FERD3L, HIF1A, MITF, OLIG1, PITX2, POU5F1B, SHOX, SP8, TBX1, TCF4, ZBTB7A

Column: pnas.2119850119.sd03.xlsx-TF_motifs_in_Eh1-Unnamed_12
Genes (11): ALX3, ASCL1, BARX2, ETV1, HES6, KLF9, NPAS2, OLIG3, POU5F1, PTF1A, TBX4

Column: pnas.2119850119.sd03.xlsx-TF_motifs_in_Eh1-Unnamed_13
Genes (8): BHLHE41, DLX5, EN2, ETV4, KLF10, MXI1, SOHLH2, TBX5

Column: pnas.2119850119.sd03.xlsx-TF_motifs_in_Eh1-Unnamed_14
Genes (8): ATOH7, ESX1, ETV5, KLF11, LHX1, MLX, RBPJL, SNAI1

Column: pnas.2119850119.sd03.xlsx-TF_motifs_in_Eh1-Unnamed_15; pnas.2119850119.sd03.xlsx-TF_motifs_in_Eh3-Unnamed_15; pnas.2119850119.sd03.xlsx-55_shared_TF_motifs-Unnamed_15
Genes (6): ISX, KLF2, MLXIPL, MSGN1, SNAI3, TBX3

Column: pnas.2119850119.sd03.xlsx-TF_motifs_in_Eh2-Unnamed_2
Genes (89): ARID3A, ARID5A, ARNT, ATF1, ATOH1, BARHL2, CDX2, CEBPA, CREB1, CRX, DMRT1, DMRT3, DPRX, DUX4, E2F6, EGR1, EN1, ESRRB, FOXF2, GABPA, GATA1, GATA3, GCM1, GFI1, GMEB1, HIC2, HMBOX1, HNF1A, HNF4A, HOXC9, IKZF1, IRF1, KLF4, LHX3, LIN54, MEF2A, MEIS1, MSX1, MYB, MZF1, NFATC2, NFE2L1, NFIC, NFIL3, NFYA, NHLH1, NR1D1, NR1H4, NR1I3, NR2E1, NR2F1, ONECUT1, OSR1, OVOL1, PAX5, PAX7, PKNOX1, PRDM1, PRDM15, PRDM4, RBPJ, REL, RUNX1, SIX1, SMAD3, SOX10, SOX9, SP1, SREBF1, SRY, STAT1, TBP, TBXT, TCF7L2, TEAD1, TFAP2C, TFCP2, WT1, YY1, ZBTB12, ZBTB14, ZBTB26, ZBTB6, ZFP57, ZKSCAN5, ZNF317, ZNF341, ZNF384, ZNF652

Column: pnas.2119850119.sd03.xlsx-TF_motifs_in_Eh2-Unnamed_3
Genes (69): ARID3B, BARHL1, BHLHA15, CEBPB, CREB3L2, CUX1, DMRTA2, E2F7, EGR2, ELK4, FOXD1, GATA2, GCM2, GFI1B, GMEB2, GRHL1, GSC, HIC1, HLF, HNF1B, HNF4G, HOXA13, HOXC11, IRF2, JUN, KLF1, KLF17, LEF1, MAX, MEF2C, MEIS2, MSC, MSX2, NFAT5, NFE2L2, NFIA, NFYB, NHLH2, NR1D2, NR5A2, ONECUT2, OSR2, OVOL2, PAX4, PBX3, PHOX2B, POU2F2, RELA, RELB, RORA, RORB, RUNX2, SCRT1, SIX2, SMAD4, SOX17, SOX3, SOX5, SPIC, SREBF2, STAT2, STAT3, TBX2, TEAD3, YY2, ZEB1, ZNF263, ZNF281, ZNF75D

Column: pnas.2119850119.sd03.xlsx-TF_motifs_in_Eh2-Unnamed_4
Genes (50): ATF4, CDX1, CUX2, DBP, DMRTC2, E2F8, EGR3, ESRRA, FOS, FOXC1, GATA4, GATA5, GRHL2, HES2, HOXD12, ISL1, KLF5, LHX2, MAFK, MEF2B, MEIS3, MSANTD3, MYF6, MYOD1, NEUROG1, NFATC1, NFIX, NFYC, NR4A2, ONECUT3, PHOX2A, PITX1, POU2F3, POU4F2, PRRX2, RORC, RUNX3, SCRT2, SMAD5, SOX2, SOX6, SP2, SPI1, STAT4, TBX20, TCF7, TEAD4, TFAP2B, ZFP42, ZIC2

Column: pnas.2119850119.sd03.xlsx-TF_motifs_in_Eh2-Unnamed_5
Genes (37): ATF3, CEBPD, EGR4, ESRRG, FOSL1, FOXL1, GATA6, HMX1, HOXA10, HOXC10, IRF8, KLF13, LMX1A, MEF2D, MLXIP, MYOG, NFATC3, NOBOX, NR2C1, OTX1, PAX3, PKNOX2, POU1F1, POU4F1, PROP1, SOX4, SOX8, SPIB, TBX21, TCF7L1, TEAD2, TFAP4, TFDP1, TWIST2, USF1, VENTX, ZNF740

Column: pnas.2119850119.sd03.xlsx-TF_motifs_in_Eh2-Unnamed_6
Genes (29): BARX1, CEBPE, CREM, DUXA, ELF5, EOMES, FOSL2, FOXI1, HEY2, HMX2, HOXB13, HOXC12, IRF9, KLF15, LMX1B, MYCN, NEUROD2, NFATC4, NR2F2, OTX2, PDX1, POU2F1, POU4F3, SOX13, SP4, STAT5A, TCF12, TGIF1, ZBTB18

Column: pnas.2119850119.sd03.xlsx-TF_motifs_in_Eh2-Unnamed_7
Genes (25): ALX4, BSX, CEBPG, ELF1, FOXA2, HES5, HMX3, HOXA5, HOXC13, HOXD13, IRF7, KLF14, MAF, MAZ, MGA, MYC, NEUROG2, NR4A1, PITX3, POU3F1, SOX15, STAT5B, TCF21, TCF3, TGIF2

Column: pnas.2119850119.sd03.xlsx-TF_motifs_in_Eh2-Unnamed_8
Genes (25): ALX1, ATF7, BHLHE40, DLX3, EHF, EMX1, FOXA1, HES7, HOXD11, HOXD9, IRF3, ISL2, JUNB, KLF16, MAFA, NEUROD1, NR5A1, OLIG2, POU3F2, RHOXF1, SNAI2, TBR1, TEF, TGIF2LX, VEZF1

Column: pnas.2119850119.sd03.xlsx-TF_motifs_in_Eh2-Unnamed_9
Genes (23): ARX, ASCL2, BACH1, BHLHE23, CDX4, CREB5, DLX4, DMBX1, ELF3, FOXO3, HEY1, HOXA11, IRF4, JUND, KLF12, LBX1, NR6A1, POU3F3, TBX15, TGIF2LY, TWIST1, USF2, ZNF148

Column: pnas.2119850119.sd03.xlsx-TF_motifs_in_Eh2-Unnamed_10
Genes (16): ARGFX, BHLHE22, BMAL1, DLX6, ETV6, FIGLA, FOXO1, GSC2, HES1, HOXB9, IRF5, JDP2, POU3F4, POU6F1, SP3, TBX19

Column: pnas.2119850119.sd03.xlsx-TF_motifs_in_Eh2-Unnamed_11
Genes (15): BATF3, DLX2, FERD3L, FOXP1, HIF1A, HOXD10, MITF, OLIG1, PITX2, POU5F1B, SHOX, SP8, TBX1, TCF4, ZBTB7A

Column: pnas.2119850119.sd03.xlsx-TF_motifs_in_Eh2-Unnamed_12
Genes (13): ALX3, ASCL1, BARX2, ETV1, FOXP2, HES6, KLF9, NFE2, NPAS2, OLIG3, POU5F1, PTF1A, TBX4

Column: pnas.2119850119.sd03.xlsx-TF_motifs_in_Eh2-Unnamed_13
Genes (10): BACH2, BHLHE41, DLX5, EN2, ETV4, FOXG1, KLF10, MXI1, SOHLH2, TBX5

Column: pnas.2119850119.sd03.xlsx-TF_motifs_in_Eh2-Unnamed_14
Genes (9): ATOH7, ESX1, ETV5, FOXJ2, KLF11, LHX1, MLX, RBPJL, SNAI1

Column: pnas.2119850119.sd03.xlsx-TF_motifs_in_Eh2-Unnamed_15
Genes (7): FOXB1, ISX, KLF2, MLXIPL, MSGN1, SNAI3, TBX3

Column: pnas.2119850119.sd03.xlsx-TF_motifs_in_Eh2-Unnamed_16
Genes (5): FOXC2, KLF3, LHX6, TBX6, TFEB

Column: pnas.2119850119.sd03.xlsx-TF_motifs_in_Eh2-Unnamed_17
Genes (5): ATF2, CLOCK, FOXD2, KLF6, MEOX1

Column: pnas.2119850119.sd03.xlsx-TF_motifs_in_Eh2-Unnamed_18
Genes (5): FOXO4, HAND2, MIXL1, MNT, SP9

Column: pnas.2119850119.sd03.xlsx-TF_motifs_in_Eh3-Unnamed_2
Genes (54): ARID3A, ARID5A, ARNT, ATOH1, BARHL2, CDX2, CRX, DMRT3, EBF1, EGR1, EN1, ESRRB, GATA3, GCM1, HIC2, HMBOX1, HNF1A, HNF4A, IKZF1, INSM1, LHX3, MAFB, MEF2A, MSX1, MYB, MZF1, NFATC2, NHLH1, NR1H4, NR1I3, NR2E1, NR2F1, PAX5, PAX6, PRDM1, PRDM4, RUNX1, SIX1, SOX10, SOX9, SP1, SPZ1, SRY, STAT1, TBP, TBXT, TFAP2A, TFAP2C, ZBTB12, ZBTB14, ZBTB26, ZFP57, ZNF384, ZNF652

Column: pnas.2119850119.sd03.xlsx-TF_motifs_in_Eh3-Unnamed_3
Genes (38): ARID3B, BARHL1, BHLHA15, DMRTA2, EBF2, EGR2, GCM2, GSC, HIC1, HNF1B, HNF4G, HOXA13, KLF1, KLF17, MAFF, MAX, MEF2C, MSC, MSX2, NFAT5, NHLH2, NR5A2, PAX1, PAX4, RELB, RORA, RORB, RUNX2, SCRT1, SIX2, SOX17, SOX3, SOX5, SPIC, STAT2, STAT3, TBX2, ZEB1

Column: pnas.2119850119.sd03.xlsx-TF_motifs_in_Eh3-Unnamed_4
Genes (29): CDX1, DMRTC2, EBF3, EGR3, ESRRA, FOS, GATA5, LHX2, MAFG, MEF2B, MSANTD3, MYF6, MYOD1, NEUROG1, NFATC1, NR4A2, PAX9, PITX1, POU4F2, PRRX2, RORC, RUNX3, SCRT2, SOX2, SOX6, SP2, STAT4, TBX20, TFAP2B

Column: pnas.2119850119.sd03.xlsx-TF_motifs_in_Eh3-Unnamed_5
Genes (23): EGR4, ESRRG, FOSL1, HMX1, HOXA10, KLF13, LMX1A, MEF2D, MYOG, NFATC3, NOBOX, NR2C1, NRL, OTX1, POU4F1, SOX4, SOX8, TBX21, TFAP2E, TFAP4, TWIST2, USF1, VENTX

Column: pnas.2119850119.sd03.xlsx-TF_motifs_in_Eh3-Unnamed_6
Genes (18): BARX1, EOMES, FOSL2, HMX2, HOXB13, LMX1B, MYCN, NEUROD2, NFATC4, NR2F2, OTX2, PDX1, POU4F3, SOX13, SP4, STAT5A, TCF12, ZBTB18

Column: pnas.2119850119.sd03.xlsx-TF_motifs_in_Eh3-Unnamed_7
Genes (15): ALX4, BSX, HMX3, HOXA5, HOXD13, KLF14, MGA, MYC, NEUROG2, NR4A1, PITX3, SOX15, STAT5B, TCF21, TCF3

Column: pnas.2119850119.sd03.xlsx-TF_motifs_in_Eh3-Unnamed_8
Genes (14): ALX1, BHLHE40, DLX3, EMX1, HOXD9, ISL2, JUNB, KLF16, NEUROD1, NR5A1, OLIG2, RHOXF1, SNAI2, TBR1

Column: pnas.2119850119.sd03.xlsx-TF_motifs_in_Eh3-Unnamed_9
Genes (13): ARX, ASCL2, BHLHE23, CDX4, DLX4, DMBX1, JUND, KLF12, LBX1, NR6A1, TBX15, TWIST1, USF2

Column: pnas.2119850119.sd03.xlsx-TF_motifs_in_Eh3-Unnamed_10
Genes (10): ARGFX, BHLHE22, BMAL1, DLX6, FIGLA, GSC2, JDP2, POU6F1, SP3, TBX19

Column: pnas.2119850119.sd03.xlsx-TF_motifs_in_Eh3-Unnamed_11
Genes (10): BATF3, DLX2, FERD3L, MITF, OLIG1, PITX2, SHOX, SP8, TBX1, TCF4

Column: pnas.2119850119.sd03.xlsx-TF_motifs_in_Eh3-Unnamed_12
Genes (9): ALX3, ASCL1, BARX2, KLF9, NFE2, NPAS2, OLIG3, PTF1A, TBX4

Column: pnas.2119850119.sd03.xlsx-TF_motifs_in_Eh3-Unnamed_13
Genes (7): BACH2, BHLHE41, DLX5, EN2, KLF10, MXI1, TBX5

Column: pnas.2119850119.sd03.xlsx-TF_motifs_in_Eh3-Unnamed_14; pnas.2119850119.sd03.xlsx-55_shared_TF_motifs-Unnamed_14
Genes (7): ATOH7, ESX1, KLF11, LHX1, MLX, RBPJL, SNAI1

Column: pnas.2119850119.sd03.xlsx-55_shared_TF_motifs-Unnamed_2
Genes (44): ARID3A, ARID5A, ARNT, ATOH1, BARHL2, CDX2, CRX, EGR1, EN1, ESRRB, GATA3, GCM1, HIC2, HMBOX1, HNF1A, HNF4A, IKZF1, LHX3, MSX1, MYB, MZF1, NFATC2, NHLH1, NR1H4, NR1I3, NR2E1, NR2F1, PAX5, PRDM1, PRDM4, RUNX1, SIX1, SOX10, SOX9, SP1, SRY, TBP, TBXT, TFAP2C, ZBTB12, ZBTB14, ZBTB26, ZFP57, ZNF652

Column: pnas.2119850119.sd03.xlsx-55_shared_TF_motifs-Unnamed_3
Genes (32): ARID3B, BARHL1, BHLHA15, EGR2, GCM2, GSC, HIC1, HNF1B, HNF4G, HOXA13, KLF1, KLF17, MAX, MSC, MSX2, NFAT5, NHLH2, NR5A2, PAX4, RELB, RORA, RORB, RUNX2, SCRT1, SIX2, SOX17, SOX3, SOX5, SPIC, STAT2, TBX2, ZEB1

Column: pnas.2119850119.sd03.xlsx-55_shared_TF_motifs-Unnamed_4
Genes (22): CDX1, EGR3, ESRRA, GATA5, LHX2, MSANTD3, MYF6, MYOD1, NEUROG1, NFATC1, NR4A2, PITX1, POU4F2, PRRX2, RORC, RUNX3, SCRT2, SOX2, SOX6, SP2, TBX20, TFAP2B

Column: pnas.2119850119.sd03.xlsx-55_shared_TF_motifs-Unnamed_5
Genes (19): EGR4, ESRRG, HMX1, HOXA10, KLF13, LMX1A, MYOG, NFATC3, NOBOX, NR2C1, OTX1, POU4F1, SOX4, SOX8, TBX21, TFAP4, TWIST2, USF1, VENTX

Column: pnas.2119850119.sd03.xlsx-55_shared_TF_motifs-Unnamed_6
Genes (16): BARX1, EOMES, HMX2, HOXB13, LMX1B, MYCN, NEUROD2, NFATC4, NR2F2, OTX2, PDX1, POU4F3, SOX13, SP4, TCF12, ZBTB18

Column: pnas.2119850119.sd03.xlsx-55_shared_TF_motifs-Unnamed_7
Genes (14): ALX4, BSX, HMX3, HOXA5, HOXD13, KLF14, MGA, MYC, NEUROG2, NR4A1, PITX3, SOX15, TCF21, TCF3

Column: pnas.2119850119.sd03.xlsx-55_shared_TF_motifs-Unnamed_8
Genes (13): ALX1, BHLHE40, DLX3, EMX1, HOXD9, ISL2, KLF16, NEUROD1, NR5A1, OLIG2, RHOXF1, SNAI2, TBR1

Column: pnas.2119850119.sd03.xlsx-55_shared_TF_motifs-Unnamed_9
Genes (12): ARX, ASCL2, BHLHE23, CDX4, DLX4, DMBX1, KLF12, LBX1, NR6A1, TBX15, TWIST1, USF2

Column: pnas.2119850119.sd03.xlsx-55_shared_TF_motifs-Unnamed_10
Genes (9): ARGFX, BHLHE22, BMAL1, DLX6, FIGLA, GSC2, POU6F1, SP3, TBX19

Column: pnas.2119850119.sd03.xlsx-55_shared_TF_motifs-Unnamed_11
Genes (9): DLX2, FERD3L, MITF, OLIG1, PITX2, SHOX, SP8, TBX1, TCF4

Column: pnas.2119850119.sd03.xlsx-55_shared_TF_motifs-Unnamed_12
Genes (8): ALX3, ASCL1, BARX2, KLF9, NPAS2, OLIG3, PTF1A, TBX4

Column: pnas.2119850119.sd03.xlsx-55_shared_TF_motifs-Unnamed_13
Genes (6): BHLHE41, DLX5, EN2, KLF10, MXI1, TBX5

Column: pnas.2119850119.sd03.xlsx-Eh2-specific_TF_motifs-Unnamed_2
Genes (19): ATF1, CEBPA, CREB1, DMRT1, DUX4, FOXF2, GFI1, GMEB1, HOXC9, IRF1, NR1D1, OVOL1, PKNOX1, PRDM15, REL, SMAD3, SREBF1, TCF7L2, TFCP2

Column: pnas.2119850119.sd03.xlsx-Eh2-specific_TF_motifs-Unnamed_3
Genes (16): CEBPB, FOXD1, GFI1B, GMEB2, GRHL1, HOXC11, IRF2, JUN, LEF1, NR1D2, OVOL2, PBX3, PHOX2B, RELA, SMAD4, SREBF2

Column: pnas.2119850119.sd03.xlsx-Eh2-specific_TF_motifs-Unnamed_4
Genes (9): DBP, FOXC1, GRHL2, HOXD12, ISL1, LHX2, PHOX2A, SMAD5, TCF7

Column: pnas.2119850119.sd03.xlsx-Eh2-specific_TF_motifs-Unnamed_5
Genes (8): ATF3, CEBPD, FOXL1, HMX1, HOXC10, IRF8, PROP1, TCF7L1

Column: pnas.2119850119.sd03.xlsx-Eh2-specific_TF_motifs-Unnamed_6
Genes (7): CEBPE, CREM, DUXA, FOXI1, HMX2, HOXC12, IRF9

Column: pnas.2119850119.sd03.xlsx-Eh2-specific_TF_motifs-Unnamed_7
Genes (5): CEBPG, FOXA2, HMX3, HOXC13, IRF7

Column: pnas.2119850119.sd03.xlsx-Eh2-specific_TF_motifs-Unnamed_8
Genes (6): ATF7, FOXA1, HOXD11, IRF3, ISL2, TEF
